Paper: PMC11402317 (part 1 of 2)
Gene lists read by software from the paper's tables and supplementary files (Rummagene). Names were converted to human gene symbols, whatever the organism studied; row order is not kept.

Column: main.nxml-Table_2-Label; main.nxml-Table_4-Tag; main.nxml-Table_6-Gene_Symbol
Genes (6): PPARGC1A MCL1 BAG3 GABARAPL1 BNIP3 MYC

Column: mmc2.xlsx-Sheet1-Table_S1_Identified_2136_differentially_expressed_genes_from_GSE55235_using_the_screening_conditions
Genes (2069): ARC KRT9 FDX1 UCP2 DENND2A LRCH1 MAP3K13 KLF6 SEMA3B FEM1C HLA-DPB1 AVIL HAS1 POU2F1 ARHGEF6 CRIP2 ID2 DNAJB1 CD2 DNAJC17 DIMT1 ING1 PLS1 CD55 MMP1 HERC4 MCF2L2 AQP1 DDX54 PLA2G2F FCGR1A PFKFB3 FBL SLC38A2 MTMR11 TRIM68 CD69 CDA ECT2 P2RX2 TIMP1 GCHFR HLA-DPA1 ELL2 FHOD3 GNA15 TECR MSX1 SPTAN1 SLAMF7 NOX4 DCAF4 CCND1 CEP55 SDS ALDH4A1 COLGALT1 SEMA5A LMAN1 PHC2 ZNF106 FOXO1 CCNB1IP1 NNMT TIGD6 EDN1 RB1CC1 SLC2A1 INHBB PTPRD GPR4 ZNF415 MN1 CREB3 CSTB HTR2B CCDC69 TNFSF8 EFNA1 UROS DUSP2 PPIC RAB11FIP4 HSPA5 TRA2A NDUFB2 NAGA SEMA3C DDO ELF1 CDH19 COL14A1 KLF11 CLIC3 BST2 CLDN4 ZBTB16 TPST2 PTGER4 DYNLL1 MAPK8 EIF4A3 FBXL2 LRP1B TRAPPC11 MMRN2 ELOB MRPS33 PTGS1 SAT1 CCL3 CCZ1B DSG2 ACOT11 GPRC5A NUCB2 CUTC SLC52A2 CCDC88A GDF15 TEX13A HSPH1 IRS1 PDE4B CERK SOCS2 SNX10 PTPRJ CBX5 BTN2A2 ZNF74 APOLD1 SCP2 CYP46A1 TIMCC TMEM165 FOS GPR183 TBX2 KLF2 ALDH3A2 ARHGAP22 ROGDI CLN8 OPRL1 CHRM3 LAMA5 ARPC1A VCPKMT SUN2 ZNF423 ACOT7 MCOLN3 TRPV2 UCHL3 CHST2 SRSF5 OR1E2 FRMD8 SMARCAL1 TMEM255A LTC4S FMNL1 MARK4 ZNF177 DUSP4 MAN2B1 LINS1 AK4 KLHL36 TMEM176B ACBD3 EGR1 LAMC3 GAP43 APOBEC3F ESF1 CYP3A7 HCFC1R1 AGA RETREG1 GCH1 KRT18 ME1 GPC3 NDUFC1 SLC25A28 MAGED1 SCRN3 ANGPTL7 NCOR2 CCND2 A4GALT IL10RA LYZ FOXF1 TRIB1 COMMD9 ZNF804A ARB2A GTF2I OCEL1 NPRL2 CCDC59 TPM2 SLC67A1 PLK2 ASF1A TTC9 KIT SLC67A2 STEAP1B ASNS DDX60 CA12 CYP26B1 CYP4B1 ST8SIA4 ZNF365 RAB38 IFRD1 APOL2 ARHGAP15 WDR41 TFB1M HEXA ACACB TST SELPLG TLR5 REX1BD SAP30 LILRB4 LAT2 INPP5D CLU PPP2R2A RAMP2 TNFSF15 TM9SF2 DHCR7 RASGRP1 PELO SOCS3 CXCL3 RYBP EPYC DOCK4 TASOR2 TPSAB1 ADD3 DUSP8 SLC16A7 MYOM2 BCL6 NUP43 FAP RAI2 ARAP1 CSK TRO SGMS1 SLCO4A1 KCNK5 MACROD1 FOXC2 OLR1 DALRD3 COTL1 GPR85 FOSL1 SELE SLCO2B1 VOPP1 IER2 THBS3 SNX6 WASF1 TIPARP LPAR6 VGLL4 PENK KCNN1 LCK KCNH2 DCPH1 LAMA4 PSPH AKR1C2 FSCN1 C1RL CBLB TOB2 TNFSF11 SCRG1 TAF7 FOXO3B SF1 PSMB10 CLCN3 CNOT8 SLC68A1 NMI TLR1 TMEM230 MAPKBP1 BLNK DPP4 COG7 SRSF3 AOC2 PDIA5 TCAP OPRD1 CD180 TNFRSF11B AKR7A2 PELI2 BANK1 CPZ ADH1B BMAL1 PEX11A SUSD4 ALDH18A1 TLR7 RRAS FOSB GOLGA6L9 PLEK TICAM1 CDK1 TAPBPL CDC42EP4 SSPN ITGAL TRIM36 HILPDA SLC5A3 RORA SPAST KDELR3 HCK LGMN IL2RG RGS19 CDH13 C3 SLC37A4 RASIP1 MECR CD37 MAFF RGS16 GATA6 PPM1H PHLDA1 NAA15 PPP1CC LMAN2 FMO2 CRISPLD2 NDUFA1 INSR KCNMA1 UBL4A STAB1 TRIM22 BEX3 MUC6 NAGPA NUP210 MICAL2 P2RY6 STRA6 NOL4 TLR8 PTEN CCN1 KLF9 HES1 NDRG1 SOCS6 ANKRD1 PLN NPR3 CTSO PERP APOH SULF1 DNAJA1 ADAP2 DEF6 HLA-DRA TSKU P3H3 ZBTB14 FADS2 FABP3 RNF138 GSTZ1 KIF5C JCHAIN HMGXB4 FLRT2 ING4 ZNF492 PPP1R1A PTPN6 RASA1 GTPBP4 SRPX P3H1 PDE1A OR7E24 CAPZB PLSCR1 MGAT4B AGBL5 MCRS1 GADD45A ERAP2 IRF1 SPON1 RGS1 GAD2 PRKCA RASAL1 UAP1 HACD3 KCND1 CEBPB RESF1 ANG CLK1 BTN3A2 ZNF331 CCL20 AP1B1 MRPS11 NAT1 GLUL MSH2 FBXO5 TJP2 DPM3 GPM6B SH3BP5 DPYSL3 BTN3A1 NRCAM SFXN3 LIF ZNF112 NCF1 PIGA PDE4D MT1F IHH C1orf54 ATXN7 MAT2A URGCP SERPINA6 PRDX4 LSP1 PBXIP1 DRC9 CCR1 TM6SF1 BCAM SSR4 RPL10L HEG1 EIF2AK3 IL11RA DAB2 TCEA2 ID4 HS3ST2 LMO2 DAZ4 C2orf68 MAP3K1 SHISAL1 DDX21 TM4SF1 S100PBP NXT1 GRPEL1 CD300A LRRC15 FPGT LMOD1 P2RX4 SLC2A3 AGPAT4 WASL PCYT1B SYT17 TGIF1 CDH11 PRPF3 GPR137B RTN1 MAPK1IP1L TFEB AIF1 ZNF711 COL1A2 RNASEL ZBTB3 HSPG2 C1GALT1C1 ANKFY1 ZFHX3 CEBPZ EBF2 BDKRB2 MRPL48 OLFML2B CEMIP BCL7C TRPM4 ITFG1 PLEKHA4 GPX1 NOP16 XYLT1 TCIM TM4SF20 TACC3 PDLIM1 DCXR KCNJ8 FNBP4 PLVAP HOXB6 NTHL1 MDFIC MYH6 SLC29A3 SLC38A4 ZHX2 CDKN2D MTTP CXADR MLXIPL RIMBP2 IFFO1 AASS JAG1 PCSK7 MKNK2 TMOD1 EFNB2 RPS4Y1 JUN ZIC1 CMKLR1 CCNH CDC42EP3 TNIP3 NCOA3 PTHLH COPZ2 ITIH5 PPARGC1A NOX5 NIP7 STK3 PPIF RAB20 PCYOX1L MNDA PRKAA1 KCNV1 TRAF3IP2 CCDC170 MTUS2 ESYT1 SLC2A11 ZNF671 TPD52L1 DAPK3 CHST7 CXCL12 DOK2 THBS4 CAMK2N1 OSGEPL1 IDI1 P3H4 KAZALD1 DDX3X TTC3 FCGR2A DNAJC10 GADD45G GAA TENM3 IGFBP5 HSP90AA1 PCIF1 HMGN1 SGCG PRRC2C PNP CEBPA EHHADH SLC2A14 UGGT1 ANKMY2 CTSH HIC2 SLC5A2 RPA4 LGALS1 OTC SPART TCERG1 CYP11A1 LAMA3 THSD7A TDRD3 AKAP1 HK3 ATP1A2 PCDH12 TKTL1 GRAMD4 ETFB FANCF PLXNC1 CD82 ACO2 CES3 PDLIM2 TOR4A TFPI APOBEC3G NRP1 TUSC2 PMEPA1 PLXDC1 CORO1A THBD GNAT3 LDLRAD4 CCL23 IL1R2 GATB PTGDS UVRAG EMP3 ARHGAP10 ADM CD300C RASL10A RGS13 NUDT6 PTPRT ADGRB3 MARF1 RRAD EFHD1 USP46 BTC GGT5 ANPEP DCK HLTF RERE MT1HL1 B3GALNT1 ZNF200 PPT1 GADD45B PLEKHA2 FRMD4B NUDT11 PEX5 FLT1 RNF25 CDO1 SRD5A1 ANGPTL2 ARID5A CDKN2B CBLL1 MAPRE2 RRS1 APOC4 EREG CLDN5 ZC3H12A LILRA2 TNFRSF1B CEP72 GFOD1 PTAFR IL15RA ADORA3 GPER1 LMCD1 ZIC4 ADGB VEGFD DUOX2 HPGDS ZFP30 STAC AVEN MS4A6A WDR77 TADA3 DNASE1L3 SLC1A2 TEFM HEATR6 IL33 DSN1 MOCOS ST6GAL1 KCNA1 LAIR1 LMAN2L PNMT REV3L PTBP2 FZD7 UGCG SPSB1 HLA-DRB1 GAS2L1 ARHGDIB TAF1A WWC1 CLN6 KCNQ1 SIGLEC1 ABHD14A CLDN6 CASP1 KLHL27 LILRB3 S100A10 MT1M SCUBE2 DDIT4 DCP2 P3H2 SLC16A4 OSBPL8 ZNF280D LPXN SLC15A3 TBL1XR1 HLA-DMB LAMTOR2 AOX1 GDPD5 ZBTB10 ERI2 KCTD9 HGF KLHL26 AGTR1 XAF1 CASP8 SLC25A42 PRKCB ZNF668 KLHL29 CBX6 MME ZNF529 IRAK3 OSBPL3 TRIM34 THAP1 UBA2 FOSL2 SDC4 OAS2 MYOC SLPI SLC6A8 USP49 EXOC5 MBL2 FOXO3 PRSS23 PIK3R1 UQCR10 ARVCF FOXD2 TSPYL2 LYL1 PTPRCAP MAP3K8 LOC728392 OAS1 PCDH1 SH3YL1 KIF11 MAP1LC3B SLC38A6 NOS3 ZNF107 GNL3 MS4A1 SNUPN BRWD1 PNPLA2 NAP1L3 DBR1 MIA ZNF710 BRD2 TSSC4 NUSAP1 APOE FKBP11 EXOC2 SLF2 IGFBP2 GNB1L CLBA1 SPMAP2 RAP2B SKP2 RAC2 BCAS2 HTRA1 EGFR NFKB2 DOCK2 WDCP CD177 TSC22D1 PID1 CCL4 IL1B RALGPS1 INSIG1 GRIA2 LGI2 ARRB1 CACNG2 GLRX HK2 P4HA2 RMDN1 GGTLC2 AMPH NOMO1 SLC1A4 KCNE4 RFX7 PIGK NME3 OVGP1 APLNR TNC ANKRD53 CKLF TAF15 SLC5A6 WASF3 MYL6B ZIC3 ARPC1B CORO7 ZFAND5 GRINA ABCA5 PDZRN4 SCARA3 HSPA6 FZD1 PLEK2 ABHD6 SELL PTP4A3 SPI1 HDC DHRS1 CYBA S100A11 FNDC3A ZKSCAN4 TEAD1 KIAA1614 POU2AF1 AKR1C1 HS3ST3A1 NREP CXCL6 AHCTF1 NT5DC2 ZFP36 TRMT1L MAN1A1 DPT OSGEP LDLRAP1 CBX1 TTLL1 AOAH GMEB1 TNFRSF10B SPHK1 RBBP6 USP18 HNRNPA1 LONRF1 GALNT1 HERC1 NPL CNIH4 PRF1 TFAM PLAAT4 MTSS1 C6 CCR5 CLIP1 GLIPR1 MFAP5 SLC19A2 ACSM3 CTSD MAP3K6 PRKACB MILR1 TIMP4 ARHGAP45 MMP3 EDNRB IKZF5 ARL4A PRR5L TGFBR2 KIAA0319 ATF3 HSPD1 SPRY1 GUCA1A SNX5 PLCL2 WEE1 ZNF580 IBSP SEMG2 MRS2 TRIM74 ZMPSTE24 NOP14 GOLM1 C14orf132 WTAP CREB3L1 ZNF134 NDC80 FOXO4 SIAH2 STK24 ZNF550 SRGAP2 EFEMP2 MARCKS ATP5IF1 CCN3 GRAMD1C CCR2 ASPA NOC2L NDUFS3 VAMP8 LRPAP1 FFAR2 SCML2 POGZ KDM3A TBXAS1 C2CD5 SPARC KLHL4 GALNT6 CPQ RCN3 CCL13 BTG2 FBN2 MCF2L DES NCBP1 PRRG1 NAV2 MATN2 WBP11 ADA2 TRIL YKT6 ZFR2 BNIP3 PTPRC WNT11 FADD TNFRSF21 MXD4 RBM7 LPP BET1 VKORC1 CAPG PVALB GJA4 JMJD6 KIF20A WIF1 FAM163A QTRT1 CDH2 KDM7A ADCY2 POLR2A DENND1B OGFRL1 CREBL2 FLNB TNS3 RHOBTB3 SLC18A2 TOM1L1 AHR GDE1 BRD4 CPT2 MT1E PILRA RGS17 NFIL3 GDF3 GATM FASTKD3 SIL1 MAOA FCER1A HLA-DQB1 MAGI2 PRMT7 ATRN SHTN1 EPHA3 MEX3C RGPD5 ATF4 PRUNE2 MYL2 TBX5 DLGAP5 LYZL6 UNC119B SNRPN CASP6 COL8A1 NOP2 ASAP2 THBS1 EVL CFI SEMA3A MMP13 PES1 DYRK3 PHGDH PPM1B TFDP1 ZNF670 NEDD4L SYNGR1 GNAI2 LTBP3 RGS4 MOCS1 TAS2R13 UCK2 MYO1F APOL1 RGS3 SLC38A1 CDKAL1 STYXL1 MRPS2 MFAP4 MDFI RND1 TOP2A ABCA2 SMC5 NUDT1 COL13A1 USP19 PLA2G2E SRSF4 CD74 TFRC CIITA PTGER2 SRSF7 IDH2 PLD1 MYO10 ARSB AGFG1 ACADL PTGS2 PIGV ZNF43 MYCBP2 PTPRG HDAC9 TOE1 EHMT2 DZIP3 LRRC17 TNFSF9 RGCC ABCA3 SYTL2 GPR171 KIF4A CHORDC1 SAMSN1 NBL1 TBC1D31 ATP1A1 PROS1 BZW1 KANSL1L LIN7A BTG1 ATM DUSP10 LYRM9 FCGR3A RITA1 ACTC1 RBM47 REN CNP GRAMD2B PNMA8A ABLIM3 IL12B LY86 SLC25A37 DHCR24 PTX3 TIMP2 KLRB1 ST14 ZNF221 ATP6V0E2 LTB IGLL5 IFI6 C1orf21 ALAD NUP155 MDK SGCB MCAM RSPH6A PLK3 RHOBTB1 AKIP1 NDRG3 COL16A1 IFIT1 ARID5B P4HB MT1X PREPL CETN2 ARMC7 RAD54B TAGLN PBK EMP1 FAM114A1 NINJ2 S1PR1 GABRB1 TGFBR1 CST7 ZNF813 GLB1 VCPIP1 ELL ARMC9 ST8SIA1 ANTXR1 MBTPS2 EIF1 RUFY2 LDLR ARHGAP29 POU1F1 BTG3 CSF1R CLEC7A CLTC BCL2L1 SGCD ZNF652 ZC3H15 RTP4 SCAF4 USP36 NOD1 ITGA4 EPHX1 GDPD3 SNAPC1 ISG15 VAV1 BAZ1A TXNL4A ZNF688 SLC1A5 ARAP2 DOK5 FAM110B BRCA1 CLEC4A F13A1 CD3D AFF1 HLA-DQA1 MSRB1 FCGRT PUS7 ITPKC DPYSL4 RND3 LILRB1 C1QTNF1 C3orf18 MEST C1QB EGLN3 EMID1 ARRB2 TAF1D FHL5 USH2A ADGRG1 DFFB CPVL DDX10 MPIG6B SEPTIN6 GM2A ABR PTK7 PER1 BTG4 LGALSL NPIPB3 MYH11 VCAM1 SIK1 IER5 MSTN NCF2 SAV1 CRY1 EIF5B OGN ZNF395 ABTB2 MT1G CTSK SLC38A12 DDX3Y STMN2 ENC1 GASK1B C2orf42 CX3CR1 CALCOCO2 CTSB EVC C2 LIPF RHOB SULT1A1 SAP30L TMEM51 IL1R1 AKR1B10 TNFAIP3 NR1H3 IRS2 GET1 FAM168A ADA SPEN ACP5 NAP1L1 TRRAP DBP IGF1 ACOT13 OTULINL PAGR1 FAM107A THY1 CHRNB1 IQSEC1 AKAP5 KIAA0513 EDEM3 TK1 NR4A2 ERN2 KLF5 RCBTB2 TNFSF12 RNFT2 SNX24 LEF1 PRR16 TLR3 SORBS1 NOMO2 TACSTD2 PDE2A CALML4 PDK1 CCL14 CBR1 PTP4A1 GALNT10 APOB ECM2 SPRY2 WDR43 CKAP2 RARRES1 CD4 FNDC4 CPEB1 SAMD9 PTDSS2 TAC1 STBD1 APOBEC3C HNMT SLC6A3 SEL1L3 NFKBIA PLBD1 AK1 KLHDC10 ECEL1 TEF RARG PELI1 THNSL1 ZNF544 ATF6 NECAP2 ADGRE2 FOLR2 PDE6D AGBL2 BTN3A3 MCTP1 DPYS NXF1 IL6 NR1D1 PPIG ICAM1 CHODL INKA2 MXRA8 CD86 APOD SMCO4 LBP TSC22D3 PAM DPEP2 FMO1 TBC1D15 ITGB2 DOCK9 ARHGAP28 GALNT7 GPR42 FBLN1 NOC4L FDXR LILRB2 BHLHE40 TSPAN2 MGAT4C VEGFA HPD PLEC SIPA1L1 CD48 ARHGEF9 OLFM1 NDUFB7 STAG3 ASIC2 BATF SNRPA1 TWF2 TAS2R10 FPR3 VPS35L ATP5MF HMGB2 JUND ENO2 GNPDA1 UBAC1 ZNF175 CD58 GBE1 DHRS9 ODC1 ZKSCAN7 NR4A1 RHD UBAP1 CLPX HHAT ENAH CDON CD53 GABARAPL1 ARHGEF18 SOCS1 KLF13 SYNC PTPN21 WNT5A JUNB MXI1 PROCR SEPTIN8 GPM6A NME4 PHTF2 ALOX5 CCL5 RPS6KB1 RPA3 GLRB PARD3 RNASET2 CCL7 BST1 TNFRSF11A FYB1 ENTPD4 MTHFD2 PER3 KLF10 L1TD1 KIAA0930 SELENOW BAG3 GPR65 EIF1B RBP4 LIPT1 PSG5 ZNF184 SPA17 AP2S1 FGGY DDX24 ZFP36L1 EXTL2 AZI2 HSD11B1 IL15 ATOX1 CCDC47 CYBB SENP7 RABGGTB GAL3ST4 GDF11 PSG7 CCDC102B EXT1 TPCN1 RBPMS KCNK1 SCCPDH MNS1 TPX2 SCN4A ADAMTS1 STC1 ADH1C SCG2 CTH SLC13A4 SLC39A14 PPP1R16B COQ10B LAMA2 ADH5 SHH PSTPIP1 TRIB2 SYNE2 AKR7A3 OLFM4 ASNSD1 GAMT DNAJB14 GMNN LILRB5 SBNO2 HLA-DQB2 TMEM127 MSR1 NPAS2 PWWP3A NUP153 CRIP1 CX3CL1 NES CLIC5 MAOB ACOX2 IGF1R DCUN1D4 DNALI1 BCCIP IER3 SYK ARHGAP6 COMT TGFBR3 VPREB1 SVEP1 FUCA1 CCL8 UBA7 LASP1 CACNA2D1 TXNIP ISLR ANKRD2 HFE UNC5B KDM5D DOP1B EVI2A ADCY7 ETS2 ROR2 TWIST1 RCBTB1 LMO7 ANOS1 LIPC CEBPD STATH SLC16A3 PMM1 EPHB3 ITPKB TDO2 HPSE PPRC1 ADAMTSL3 MMP9 TNS2 GPX3 C4B STC2 CYFIP1 FST SPDL1 AOC3 RYR2 HNRNPH2 ZNF248 SGTA SLURP1 PPM1F CNR1 WNT5B SMC4 FASN MRNIP ZNF528 BCOR DNASE1L1 IGK CRYZ MED13L CDK5 ADAM9 KCNN4 DUS4L SOAT1 SNX17 PGPEP1 NSMF PDK4 SDC1 BIN2 PTPRF MED18 ADNP2 KIF1B NID2 RAN SCN3A VEGFC PLXNB2 FNTB MYC TSPO ACKR1 LHFPL2 TPP1 STOM GSTT1 SLC7A1 NTAN1 SLC46A3 SERPINE1 ASS1 PWWP2A HSPBP1 COL3A1 DAZL SERHL2 HERPUD1 ITGAM DCAF1 SLC23A2 KCNV2 GCDH TPSB2 LAPTM5 SEMA4D KLF4 PDE6H ABHD5 BTK GRN NQO2 ARHGAP4 USP47 FANCE ITGA5 ADRA2A PANX1 SCRN1 P2RY2 MFGE8 TET3 MAGED2 DEPP1 CD83 POMT1 VAV2 OTUB2 TRIP6 MAST3 FKBP5 CALCB SARS2 SORL1 NEUROG3 QDPR CLPB PLGRKT ASPM CITED2 COXFA4L2 ICAM3 CLCA2 NLGN4Y MID1IP1 ROBO1 ASTE1 CASKIN2 PKIA GLT8D2 ATP2A3 NKX3-2 LGALS3BP LILRA6 RAB23 CSF2RA EML1 CBR3 LFNG HOXD11 CXCL8 MARCO CRABP2 SULT1C2 RPUSD2 DUSP5 PNRC1 SHCBP1L VASH1 LTBP1 CLEC11A SERPING1 PIK3R3 MSANTD3 TAF1C CYSLTR2 HIRIP3 HIBCH RASSF2 PAX5 WNT10B ATPAF2 FADS1 CADM1 IKZF1 SP1 COQ4 CCNL1 BMP2 BGN ACKR3 P2RY13 IGLL1 NLGN1 IFI44 ERO1B PSMB8 CRLF3 AP5Z1 MFAP2 PDE7B PTN CDKN1A FSTL3 SMC2 LDHA STON1 ARL4C S100P HSPA12A ALDH5A1 SOX17 SCML1 PLCE1 NELL1 VN1R1 AAAS SH3BGRL3 SERPINA3 FOXM1 SAA4 ABL2 SLC3A2 ADAM28 NDUFA3 HYPK CD14 PCK1 ZMAT5 SPIDR ZSCAN26 ADGRA3 LST1 TREM2 ZNF214 ORC1 KLHL24 GNG7 ALDH7A1 FAM171A1 PLPP3 YIPF2 YTHDC1 KCNK3 CXCR2 RELA RMI1 GTPBP2 CD68 EPHB2 CRY2 ACP2 MYDGF CHD1 CSN1S1 PHACTR1 NAGK IFI30 FADS3 NUP58 SNAI1 ABCC3 IFI27 EXOSC7 ANKH PLA2G15 TEAD3 GINS1 TYROBP MCL1 HIF3A OR10H2 SLC8B1 GRB10 GSAP TRAF4 ME2 ADAMTS3 SPP1 FBLN2 SYCP2 NASP IL18 C1QA ERMAP CNPY3 RGS2 MRM2 SOX21 AKR1A1 SDC3 NAIP NKG7 MXRA5 GLT8D1 NID1 DAAM2 ADGRF5 SDC2 SLC7A7 SOD2 LTA4H NAMPT WSB2 SOX13 RAI1 P2RX7 RAB15 ECSIT ANKRD11 AKAP13 SACS CCDC28B SMAD7 MT2A TCF7L2 PPCDC HPS4 ATXN2 MYO1B PDE5A SLC9D1 ITGBL1 CACNA2D3 MRPL35 NPFF DOCK10 LIMCH1 SRSF11 TMEM38B ARMCX2 LRP3 ADAMTS9 SLC6A1 RAG1 TP53I3 BCL2L11 TEAD4 NEMP1 RLF TOB1 ABLIM1 SERF1A TGFB3 MRPS34 VCAN ARPC5 FAM110D PHKA1 DUSP1 TYMS SRRD NOLC1 PLXNA1 STAP1 PRG2 PPP1CA ZBTB43 ENTPD1 HSD11B2 ZCCHC8 SRRM2 LOXL1 ACYP1 COL5A2 MYH4 AREG BCL7A CH25H ZNF623 ZFP36L2 MUC1 MINDY2 ATP9A PRND AGMAT CSRP2 SLC7A5 COL5A1 ITGB5 YBX3 LGALS2 ARHGEF40 NOVA1 S100A2 MT1H CHIT1 DDIT3 TAF9 TBC1D8 AGPS ZCCHC2 CLSTN2 TRPS1 C1GALT1 DDAH2 NCKAP1L GATC CASQ2 ID3 FGFR4 FNDC3B AMACR FBN1 BTBD2 ELOVL4 PYCARD DNTTIP2 SNCAIP BSCL2 RHOQ NEDD9 TNFRSF25 NR2F6 COL1A1 ZNF132 TAGLN2 PDGFC RPGR CNN1 RPE65 PIM1 GPR88 CYTH4 MRC2 MS4A2 ANK1 PMAIP1 C1QTNF3 RSRC2 CTSS RRN3 OLFML1 NR2F2 LY6E JMJD4 HSPB8 C7orf25 TCEAL2 KIF1C TMEM254 SIX1 HLA-DMA CXCL2 AIDA SLC12A8 NPIPB15 AQP8 GGH JAK2 LY96 ZNF780B SASH1 GPRC5B CD52 B4GALT5 FBP1 CDC42EP2 SOX9 ARHGAP25 MARK1 NYNRIN DIAPH2 IGFBP6 PCOLCE CPA3 CUL7 ZNF135 ANK3 NCR3 PUS1 KMO GBA3 FOXD1 PPP1R15A TPPP3 SNAI2 FCGR3B NR4A3 TRIM14 VWA5A SCNM1 PDZRN3 EPB41L2 BMP2K ATP13A2 ADAMTS5 ZMAT3 GABRA4 CCL25 APLP2 SV2B RRM2 USP53 HLA-DRB5 TOP1 S100A8 MAP1B TSPAN4 ATP6V0D1 USP9Y MPPE1 CD84 PSMB9 SERPINE2 AP4M1 CD28 LIPA ATXN1 TMEM106C FANCG PLIN2

Column: mmc3.xlsx-Sheet1-Table_S2_269_MElightcyan1_module_hub_genes
Genes (258): WASF3 PTGS1 IQSEC1 APOD TNFRSF11A ARHGAP15 MAP3K8 BMAL1 ZNF423 HLA-DRB1 NFIL3 CX3CR1 PER1 GSAP CFI TGIF1 PLA2G15 C1QTNF3 CCN1 ZFAND5 CCDC69 MT1X PPIC ANOS1 RETREG1 MTHFD2 PYCARD MTSS1 IRS2 DDIT4 CYTH4 WEE1 HMGB2 GBE1 C1RL COL5A2 GADD45A JMJD4 PLBD1 TIPARP SLC16A7 DUSP2 CRIP1 NXF1 ARPC1A SAV1 SELENOW CCDC59 SOCS3 SCARA3 GPR183 BCL6 COL1A1 SAT1 JUN ADCY2 ZC3H15 ARRB1 UBA7 THY1 KLF4 EPB41L2 B3GALNT1 TNFAIP3 ZFP36L2 TPPP3 RGS2 MARCKS OSBPL8 EIF1 SPEN DEPP1 MMP1 CXCL3 LAMA2 CAPZB PPP1R15A DHRS9 PPARGC1A MYC IER5 TIMP4 GAL3ST4 SLC19A2 BTN3A1 FNDC4 NCKAP1L PRSS23 COPZ2 NAP1L3 NAGA SLC39A14 TYMS CNOT8 KDM3A LAMA4 MXRA5 PTPN6 NR4A2 GADD45B MRC2 NID2 ADH1B SELL GABRA4 ZFP36 VWA5A CCNH PHC2 SULF1 ADAMTS1 ABHD14A HSD11B1 ADAMTSL3 BZW1 GNA15 GABARAPL1 JUND DAB2 NFKBIA IKZF1 ARHGEF6 SPRY2 NPAS2 RHOB APOLD1 RRM2 ATF3 EPHB2 ETS2 SIK1 FOSL2 DDX3X PTGDS NEDD9 UAP1 DNAJB1 DDX24 UBA2 PNMA8A EFEMP2 MT1M PIM1 BTG3 MT1F HLA-DRB5 ACKR3 CXCL2 HERC1 PIGA PMAIP1 PNRC1 MEST RAI1 DOK2 GLRX CITED2 DOK5 FLRT2 NBL1 INPP5D CEBPB ABHD5 H1-2 ARID5B YBX3 CRABP2 EXOSC7 SORL1 COL5A1 THBS4 PCOLCE ARHGAP25 MCL1 RPGR DOCK10 CEBPD OAS1 BTG1 HLA-DMB CDKN1A CYP4B1 CD2 KAZALD1 SLC23A2 SGCD CD3D KDELR3 ANGPTL7 ANK3 MAGED1 ZBTB16 IFRD1 FCER1A LTC4S H2AC18 CEBPA SULT1A1 BNIP3 GAS2L1 LGALS1 MT1E MT1G NREP IL1R1 OLR1 CXCL8 SLC5A3 ISLR MAOA TRIL ABTB2 TWF2 SV2B EPYC WNT5B KLF2 RAC2 ENC1 CSK MAFF CCNL1 FOSB SEL1L3 HLA-DPB1 NCOR2 RND3 MGAT4C LRRC15 GOLM1 AMACR HLA-DPA1 RCN3 SERPING1 COL3A1 CD52 SCRG1 PLXNC1 JCHAIN BAG3 VEGFC SEPTIN8 HLA-DQA1 VKORC1 CD300C EMP1 TDO2 ARPC1B TNFSF11 ABLIM1 SEMA3B SRSF7 SIAH2 BTG2 CTSO UCP2 KLF9 LRRC17

Column: mmc4.xlsx-Sheet1-Table_S3_2364_mitochondrial_autophagy-related_genes
Genes (591): MAPK10 SCARB1 PTPN1 ACSL4 MON1B GRN ROCK2 MAP2K3 ATP7B NISCH UBE2D2 BNIP3L USP33 ECE1 UBXN1 STOML2 ARIH2 AKT1 COX15 TARDBP NNT HSPA1L SIRT3 CSNK2B ATAD3B IRGM PPP1R18 STOM UBB TAOK2 NIPSNAP1 SLC12A7 SEC22B ADAM17 ABCD3 ATG9A SPECC1 PLSCR1 CNOT4 TOMM22 CHDH STARD7 VDAC1 ATG2A RETREG1 SFXN3 TXN ITPR3 UXS1 VPS35 CISD1 RELL1 GLS RMDN3 TBC1D5 FANCC BCL2L13 KPNA5 ITGA6 HK1 PRKCI SH3GLB1 CDC42BPA APP SLC4A2 SLC12A2 MYH9 MIF SREBF2 RIMOC1 NOTCH2 STX17 TOMM6 FKBP8 ALDH3A2 TAX1BP1 MAP2K1 SLC1A1 PRCC ATG2B LMO7 STIM1 ARL6IP5 HDGF GLUD1 UCHL1 PRKAA1 OPA1 HRAS CHMP2A MYC ABCC1 REEP5 PAK2 BAK1 EPS8 SGPL1 TSC1 MSRB2 DUSP1 ATP9B MARCHF5 GBA1 CSNK2A2 SHC1 AKAP1 SLC75A1 SIRT1 HCCS ARFIP2 TSG101 DCN VDAC2 EPHA2 CCZ1B ITPR2 GOSR1 USP15 SIRT4 MRPS2 HS2ST1 CXADR TMPO E2F3 BCAS3 UBC GOLT1B C9orf72 ATF6 LBR CLEC16A WDR6 SEC23A RIPK1 TRAF6 STEAP3 ARMCX3 OCLN ATG4C NDUFA8 RAB1B GADD45GIP1 DSG2 JUP SEC63 RUVBL1 TDRKH PRKCD FTMT EIF3C TOMM40 VIM BCL2L1 NPC1 VPS13A TUFM UBXN6 ATP6AP2 PEDS1 SLC12A4 ITGA5 RAI14 HIF1A UCP1 HSPA1A MTX2 CD55 SLC25A24 MON2 TAFAZZIN PTRH2 SMAD2 GHITM PDE2A VDAC3 SLC31A1 B3GAT3 FUT8 UBE2D1 ABCC4 USP35 NR4A1 STX16 NDUFA10 SRC MAPK1 TIMM23 ATG4A BCL2L2 MTERF3 WFS1 EMC1 MIEF1 BST2 SPG21 PELO PRKN MAP1LC3A ATP7A ATG7 MST1 SLC27A4 PPARGC1A PRKAA2 MYO18A STX10 MAPK9 GABARAPL2 NDUFB10 TTC1 GLT8D1 CREB1 OSBPL5 ATG4B DCD RNF41 TIGAR ATAD3A ATP12A ACSL5 RILP PHB2 YME1L1 SAR1B RDH13 CYP20A1 MTPAP SPTBN2 SARAF SPATA33 TRAP1 BIRC2 SLC12A6 PLEKHA1 ZC3H7B CALCOCO2 GGCX RIGI BAG5 KIAA1671 MAP1LC3B MAVS MCU PEX1 TBC1D17 AK2 IGF1 SDCBP PIK3R4 BCL2 USP36 MTX1 MAP1LC3B2 MFN1 BLOC1S1 TXNIP RPL28 ITGB1 FUNDC1 BAG4 PHAF1 STK4 PIKFYVE PTPN13 EIF2AK2 OGT PHB1 GAK MADD MTFR1 STT3B TMED5 BCAP31 LRPPRC DSP GDI1 PARL EFNB1 GABARAPL1 NEXN MUL1 PRUNE2 SCO2 ATG12 CYCS COG2 TNRC6A WIPI1 ENO1 A1BG TMX3 FLOT2 FAF1 TMED1 UQCRC1 IAPP TRIM25 PIP4P2 VAPA DGKE HTRA2 RPS27A ATG16L1 HSPA4 FBXW7 DNAJB2 ULK1 NEFL USP8 PGAM5 TOMM7 ATG14 POMGNT1 CORO1C VPS28 DIAPH2 ERGIC1 XBP1 PRAF2 FURIN SQSTM1 ORMDL3 SNCA OIP5 LMAN1 ACTBL2 CD9 IGF2R TFEB MAD2L1 MFF GBF1 TOMM5 TFRC PIK3R2 HUWE1 NUP155 SPATA18 MDH1 UQCRC2 AMBRA1 YWHAE COL11A1 TFE3 POR CTNND1 NFE2L2 SLC38A7 BET1 CAV1 VPS29 PLSCR3 GDAP1 ABCB10 ALB CLCN7 UGDH MTARC1 DDX39B MLF2 PEX2 STX8 LPCAT3 WDR24 WIPI2 ATP5IF1 PI4KA SIAH3 SEC62 SLC25A4 APEX1 NBR1 MVB12B GDI2 IL24 CHM MAPK14 PEX6 MTCH2 TIMM44 VPS16 CHMP5 YWHAZ FIS1 SLC3A2 UBA52 DST UBE2N AURKA CAV2 GALNT1 RHOT1 DPYSL5 ATP1B1 CCZ1 ATG4D SESN2 CDC37 TP53 CDKN2A VANGL1 EWSR1 CCDC127 RAB7A CKAP4 BAX SLC25A20 TRPV4 RB1CC1 TOMM70 MFN2 FADS2 PI4KB LNPEP FUS MCL1 CHCHD3 ATG13 AMFR SLC29A1 BECN1 DDRGK1 ITPR1 NDUFV1 SLC25A5 MAP2K2 ADAM22 RAD23B HNRNPD TGFB1 USP30 GAPDH SV2A CPT1A OCIAD1 BCKDHB NLRP3 PRPF8 SAMM50 VAPB FLCN EPS15 DAZAP2 CDIPT TSC2 RPTOR MYO5C SPTBN1 GPHN TRPM7 TSPO HNRNPDL WDR45 SH3GLB2 BCAT2 TOMM20 AJUBA FBXO7 BBC3 RAB10 MON1A FLT3 GABARAP UBE2G2 ATP6V1A MTARC2 FADS3 RCAN1 CHUK USP14 TMEM165 LRBA ACTB SLC25A46 FBXW11 DNM1L BNIP3 PIK3C3 KRAS BAIAP2 DOCK8 PSMB8 FIG4 RNF121 YAP1 SIAH1 ATP6AP1 LRRK2 ADH5 APAF1 RNF26 HLA-C IMMT UBE2L3 EMD CPD NME4 ZFYVE16 KEAP1 TBC1D15 VCAM1 FOXO3 ESYT1 SNX3 ZFYVE1 CERS1 RNF31 VCP ARIH1 SPTAN1 HSPD1 PPM1L TMBIM6 SEC61B SCD TUBA1C HMOX2 VPS13D PINK1 RAB5A NRF1 TRAPPC12 EIF2AK3 REEP4 PLEC ATM TOM1 JAM3 MAP1LC3C ABCC5 ATG3 MYH2 SLC35A3 PTEN HSPA8 APBB1 SIRT5 LDHA HTT PIK3R1 ITCH IL33 PFAS PRKD3 WWOX PEX13 TCHP FBP1 RTN4 ITGAV ATG5 DBN1 NBEA SOAT1 ABCE1 GPD2 MAPK3 VPS13C CSNK2A1 MTOR EEF1A1 DHFR CALM2 VPS37C SMARCAD1 BAG6 ATP6V1G1 LAMP2 HDAC6 NIPSNAP2 HMGB1 LRP2 WDR26 PACC1 PI4K2A DISC1 TBK1 SLC26A2 CDC34 RMC1 IL25 MAP3K7 CAMKK2 OPTN CYP51A1 HK2 ANO6 HSPA9 A2M KRT15 PLD1
